Paper: PMC11947266
Source: Rummagene, which extracts columns of genes from supplementary tables. Genes are given as human symbols even where the study used another organism, and not in the table's order.

Column: 41467_2025_58275_MOESM8_ESM.xlsx-Fig_4-Unnamed_36
Genes (181): WBP1, POLD1, CASR, COPG1, BTBD8, PPM1K, DTX3, DBI, OS9, LYNX1, UBTD1, ITGA2, ARID1B, MYBPC2, PLCL2, PDCD4, SACK1D, BAIAP2, OSM, CCDC117, SEC14L2, UAP1L1, NFKBIE, SRC, TOMM5, CLN3, PPP4C, DDX47, VEGFA, PHACTR1, FAM219A, RUBCNL, FHOD1, ALDOA, PIP4K2C, TBC1D7, FAM114A1, CSTA, CCDC142, PPM1A, COQ2, LY86, SFXN2, WWTR1, FGD2, TSKU, MANBAL, ZNF318, KCMF1, ZDHHC16, E2F4, MORN4, NDUFS2, RPTN, ITGA4, PI4K2A, SEPTIN10, MED21, GPR68, STK38L, GLI1, CHEK2, BCL2, SLC17A9, HSCB, RNF121, CYSRT1, TCF4, TMEM63B, CYFIP2, ARHGAP26, DOK1, SLC29A1, CDC5L, DPP7, LYSMD2, ZFAT, MIX23, SIGMAR1, ZFYVE27, RNF215, CORO1A, TOMM40L, SUFU, HOXC4, NDUFAF6, CITED2, CDK4, GPSM2, TTBK1, DNPH1, KLF3, PCNX4, DHX35, PLEKHF2, MGME1, GALNT10, SPOCD1, TMEM167B, DUSP1, GRAP2, HMG20A, ZBTB48, LPIN1, RNF13, TARBP2, RSPH14, TAS1R1, DRAM1, NR1H2, WASHC3, FUT4, KLHL5, EXOC3L1, THAP3, S100A6, KLHL21, SLC25A19, TTC31, LOXL3, B4GALNT1, APOLD1, SRSF3, SSNA1, SF3A1, PDS5B, KLK1, BMAL2, KDM3A, FAM162A, TBC1D10A, HSP90AB1, ITK, CDKN1A, PSTPIP1, SRF, AUTS2, WBP1L, YPEL3, NOL3, REEP1, NPTN, TTC39A, MBD6, EIF3F, TPT1, NDUFAF8, NR3C1, SLC9A5, NUP85, PRPF38B, MAN1B1, PGAM1, ARHGEF25, MXI1, ZCCHC7, SORBS1, CD86, HTRA2, KBTBD8, MYL12A, PDCD11, SEC62, RRP12, SOX9, ENTPD1, GID8, RBM38, LCP1, THEM4, CNPY3, DNAI1, DGLUCY, POLR1E, MAPK6, NT5DC1, ABCC10, MRPS7, CCDC157, THADA, ARMC7

Column: 41467_2025_58275_MOESM8_ESM.xlsx-Fig_4-Unnamed_52
Genes (491): TCF7, GINS1, PAN2, TMF1, FAS, SLC50A1, AZIN2, TMOD2, CYB5D1, MSH2, PPOX, ZC3H10, NOP56, FAM13C, ATP2B4, ARV1, ATOSA, CREB3, ANKHD1, CAPN7, SMC5, CHP1, SERINC1, NABP2, SNAPC2, MRTFB, SLC35A4, SH3GL2, YWHAH, FRMD4B, PML, SLC35A5, CHD3, TCEANC2, BCAS4, ADAM15, MTNAP1, STK35, DYRK2, CDKN1A, SAP30BP, SLC25A35, SLC4A2, NEDD9, PRKACB, LMO1, PARP2, ACTR2, ELK4, STAC3, ACSS1, CEP68, MFAP3L, DKK3, WBP2, RAB33B, RNF139, RAB14, APEX1, PSMG4, STOML1, PEDS1, KATNB1, GABPB2, SPATA1, PEX16, NOTCH4, CD200, ATOSB, RPL18A, SIRT5, MBD6, FXYD2, UNK, SLC1A3, DPYSL3, PA2G4, ZFP90, KCTD2, KCNB1, PKM, C2orf68, SLC39A7, DHX16, CPE, CDON, CLCN6, EED, SEC14L1, TMX2, NUP85, ITGB4, CHD2, MARCHF6, PRR36, SPATA2, DNAJC15, RING1, HINT2, ASXL1, DENND2B, NCAM1, COG2, PYGO2, FZD3, KCNH2, COA8, NRN1L, MTHFR, ATL1, METTL23, BTAF1, FKBP1A, RNF14, RPS26, PFAS, ATP1B2, FAM217B, SSBP4, ASPHD2, FBXO6, B3GALT4, CD59, CCN1, EIF4EBP3, ESYT1, SRSF3, DEPDC5, TMEM127, DDX24, DELE1, NOL7, TUBB, WRAP53, BHLHE22, NSG2, CLU, RAB5B, TOR3A, NUP107, ABCC5, TCF4, DLG4, PHACTR1, NCBP1, MGAT3, CD82, TRIM66, ALG3, ZFYVE19, SHROOM3, MOCS3, B3GALNT1, GRAMD2A, HEXB, TOMM40L, TSKU, RRAGA, SMOC1, MRPL50, DAXX, BFAR, ST8SIA2, MAT2A, PIK3C2B, CERS4, RNF227, TMCC2, RFX5, RAB12, ENHO, TRAPPC1, KPNA2, USP47, MDM4, SNRPE, MYCN, ARHGAP30, NUAK2, PURA, FAM13A, GAL3ST4, GFOD2, INSYN1, ABCB8, PARD6A, CTR9, MPDU1, FNBP1L, PSMD4, THNSL1, MRPL18, CAND1, PDP2, ARFIP2, TRIB3, USP3, OTUB2, IRF2BPL, DDR1, MTSS1, LIAS, NKAPD1, CNGA4, MMD, SLC15A3, HSD17B8, HNRNPA2B1, CLCN3, TRIM59, RPL10A, RELL2, C6orf89, PFDN1, ACVR1B, PDCD4, SAR1A, CSRNP3, GNPDA1, SLC16A9, CYSTM1, MIEF1, ZKSCAN1, TANGO6, CCNK, CTDNEP1, CCKBR, UTP4, RPRD1B, AKAP11, NRM, NCAPH, TMOD1, SRGAP1, ELMOD2, TSLIG3B, GPM6A, CDR2L, SSBP3, HERC3, CNNM3, NDUFS2, SUGT1, CHRAC1, GGA3, RCCD1, TMEM14B, UNC13D, APOF, CDS2, ARHGEF40, SSTR2, SOX2, SPRTN, ANGEL1, RPP25L, DYRK3, EIF3F, ABHD10, SAV1, CCDC124, SC5D, ROBO2, RAB11B, NPTN, FBXW2, PCDH8, PRP4K, PSMD5, WTAP, STOM, OS9, SMC3, DGKA, GPAT4, TPM1, SIRAL1, RNF112, TUBA1B, SOX11, PFDN6, ELMOD3, ATAT1, TPBG, NAP1L5, TP53I11, KMT2D, PCDHGC4, CDK4, UNC45A, TSPAN31, MSMO1, PALLD, PDP1, TNRC6B, KRT13, TMEM94, CAMK2N2, GLE1, ANK2, RPRD2, ARHGEF28, SETD7, KLHL2, CECR2, KDM6B, MLLT6, CFAP68, FARS2, S100PBP, RPL38, RRM2, URM1, RGS12, C11orf91, BCKDHB, SH3BGRL2, TCF7L1, CNTFR, SSX2IP, PDE2A, TMEM63C, FOXRED1, SVIP, AFTPH, INPPL1, USP10, SYNGR1, TBC1D7, RPS28, SOCS7, TAF7, KDM3A, SMPD1, ZNFX1, RGP1, NOL11, CCDC6, PRTFDC1, CPEB4, CIAO1, NEFM, SCOC, CCDC107, ARHGEF17, GPT2, MRPL37, SDHD, MAPK7, ZDHHC3, FAM241B, ZCCHC17, TMEM39B, DUSP5, OXSR1, C11orf96, SLC16A5, DR1, NDEL1, MFSD11, ZSCAN21, CACNB3, SAMD13, FNDC5, EIF4B, ATF4, IK, TAGLN3, BRD2, USPL1, FURIN, MRRF, RPP30, TP53, CLDN20, TYW2, LEMD1, MAPK14, PHF21A, PTK2B, CNOT12, C16orf86, ZNF532, IFIT5, TTC13, EIF1, XKR7, SLC35E3, RALGPS2, MRPS7, IARS2, SPTAN1, SETD5, NIN, ACOX1, EIF4EBP2, TTC21A, TADA2B, TIMM10B, SH3RF1, COMMD9, AASDH, DMAC2L, MSH6, RMND1, AP4M1, MXI1, ATG16L2, NOD1, FBH1, CTCF, MRPL58, TBC1D14, MAN2A2, DNAH2, KCNAB2, RAP1B, DCTN3, MTMR3, RTCB, ISLR2, KPNA4, MAP2K7, RPSA, CKB, ACADVL, TMEM107, RIPOR1, TMEM138, SPRYD4, SSRP1, PTPRA, RPUSD4, EAF1, VEGFA, LARS2, SCNM1, SOX12, CD276, ORMDL2, TSC22D1, RNF181, VPS18, KHDRBS1, MMP15, VPS37C, CERCAM, MRPS18B, ELP3, DISP3, FOXN2, SOAT1, TSNAXIP1, SLC35C1, VARS2, TMOD3, NODAL, FJX1, PRPF3, UQCR10, UBIAD1, RIC3, CMTM3, UBALD2, SYNGAP1, RPS18, LDLRAD3, ARMC7, PITPNB, RPL26, NDUFA7, TM9SF4, KLHL7, SENP8, KLHL5, TMEM109, TTC7A, ARSG, KIAA0232, TPP1, SMIM13, PAICS, NGB, PRR3, XTBD1, JKAMP, APH1B, HECTD2, POLR2A, ODF2, PGAP4

Column: 41467_2025_58275_MOESM8_ESM.xlsx-Fig_S6-Unnamed_12
Genes (35): PCDHB4, PCDHGA2, PCDHB7, PCDHGA11, PCDHB14, PCDHGB7, PCDHGB4, PCDHB1, PCDHGA5, PCDHB15, PCDHGA9, PCDHGB1, PCDHB16, PCDHB10, PCDHB5, PCDHGA7, PCDHB8, PCDHB6, PCDHB3, PCDHGB2, PCDHGA4, PCDHGA8, PCDHGA6, PCDHB12, PCDHB9, PCDHGB3, PCDHGA12, PCDHGB5, PCDHB13, PCDHB2, PCDHGA1, PCDHGB6, PCDHB11, PCDHGA3, PCDHGA10
